Gene lists read by software from the paper's tables and supplementary files (Rummagene). Names were converted to human gene symbols, whatever the organism studied; row order is not kept.

Genes (10): CAV1, CD44, EGFR, ETS1, GATA3, KRT19, KRT5, MET, MME, MSN
Column: srep30988-s2.xls-S5-ProbeSet; srep30988-s2.xls-S5-Gene
Caption: Supplementary Dataset 1

Genes (48): ALDH1A1, BHMT2, BICC1, BIRC3, CDH16, CDH6, CFI, CLDN16, CLDN2, CLU, CRYAB, CYP4B1, DEFB1, DHRS2, FXYD2, GATA3, GJB6, GPX2, HMGCS2, HPGD, KCNJ16, KRT17, KRT20, KRT7, MMP7, NECTIN4, NNMT, PDZK1IP1, POU3F3, PSCA, RAB25, S100P, SERPINA1, SERPINA3, SLC34A2, SNX31, SPP1, SPTSSB, TACSTD2, TFPI2, TM4SF4, TP63, TRIM29, UPK1A, UPK2, UPK3A, VGLL1, VSIG2
Column: srep30988-s2.xls-S7-ProbeSet; srep30988-s2.xls-S7-Gene
Caption: Supplementary Dataset 1

Paper: PMC4971524
